Source: Rummagene, which extracts columns of genes from supplementary tables. Genes are given as human symbols even where the study used another organism, and not in the table's order.

Genes (6): ISL1 SOX9 NKX6-1 ARX HNF4A HES1
Column: sj-docx-1-tej-10.1177_20417314231185858.docx-0-Genes
Caption: sj-docx-1-tej-10.1177_20417314231185858 – Supplemental material for Extracellular matrix-derived peptide stimulates the generation of endocrine progenitors and islet organoids from iPSCs  Click here for additional data file

Genes (7): MYC TRPC5 FEZF2 NTRK3 GJA5 PLK2 DDIT4
Column: sj-docx-1-tej-10.1177_20417314231185858.docx-2-Antibodies

Paper: PMC10331343
